Source: Rummagene, which extracts columns of genes from supplementary tables. Genes are given as human symbols even where the study used another organism, and not in the table's order.

Genes (5): GABARAP, COPE, CAPNS1, CDC37, LAMTOR2
Column: 12920_2022_1222_MOESM6_ESM.tsv--Gene
Caption: each key modules were used to visualize the network of each specific module (Fig. **6**)  Additional file 6. Table S5: Hubgenes cross check with Disgenet database

Paper: PMC9008611
